Paper: PMC6203195
Source: Rummagene, which extracts columns of genes from supplementary tables. Genes are given as human symbols even where the study used another organism, and not in the table's order.

Column: 12931_2018_910_MOESM1_ESM.docx-0-Unnamed_0; 12931_2018_910_MOESM1_ESM.docx-0-Unnamed_3
Caption: When we examined pathways affected by knockdown of FBXO**1**  RNA microarray analysis using Transcriptome Analysis Console version 4.0.1. (DOCX 60 kb)
Genes (210): HMBS, VWA1, KRT222, SLC3A1, IQCH, TM4SF4, LARGE1, NEXN, ARSJ, OSBPL5, CFHR4, PLEKHG7, CIDEB, KIAA1755, MORC1, IFITM1, SUN3, TMEM141, TMEM45B, NDRG1, APOL2, CITED2, SFRP1, FFAR2, SNAP25, RABGGTA, RAF1, ATRNL1, SERPINA6, FBXL5, CATSPERB, TIAL1, TM4SF18, RAD9A, DHRS1, SPRR2D, SERTAD4, YIPF3, ZBTB45, TFF1, CEACAM5, ANKRD36, RIOX2, PSAT1, OCRL, CST4, KNTC1, MTAP, CST2, SLC2A3, PHGDH, FBXO17, EHF, ADH1B, AXL, UGT2B11, TCERG1, CD300LD, OR2T29, MAP3K5, GUCY1A2, CEACAM7, ALG6, TSHZ3, CRLF2, ITGB6, OR51E2, DGKD, WDR73, RAB39B, CKMT1A, ENO1, ZNF419, RPS3A, C15orf40, H1-2, IVD, FGFBP1, ATG4A, OGA, FCMR, IFITM3, PPL, PCDHB5, PLEKHG4B, GDA, VAV3, TPPP3, ADM, ZNF875, PCK2, NAP1L1, EFNA1, FRMD6, TASOR2, SESTD1, FAM13A, CA9, IFT140, DLG4, SLC19A2, GPC6, PRRG4, GPRC5C, PPM1B, PIP, EGLN3, SMO, SERPINB3, SERPINB4, LIFR, SLC4A4, ANTXRL, COL12A1, RBM44, TESC, WNT10B, TRIM9, LPIN1, ERAP1, LARP7, MS4A18, VPS37D, IL2RA, DLG3, IFI16, CKS1B, DDIT4, IFITM2, TC2N, ERLIN2, SLC17A4, PKP4, RFX6, TIGD4, ASIC2, TCN1, ADAM12, FLVCR2, OTUD3, ZNF331, ASXL3, BIRC3, MYO19, TRIM31, IGF2BP3, BICDL1, LCN2, CCL16, P3H2, SLC7A2, CLCN2, SLC25A44, OR4C6, GLRX2, GALR1, HSPG2, OR5M11, CDPF1, EBNA1BP2, NAIP, MAP3K14, AQP3, SULT2B1, MYL9, AIRIM, BUD31, GGT6, GJB1, INTS1, RAD54L, ZNF175, AGT, CST1, CACFD1, SIDT1, CA11, TENT5A, CENATAC, LRIG1, ZNF235, HRH4, CACNA2D4, MMP1, EXPH5, ADAM23, FBRS, CDT1, SLC2A14, CASP4, GOLGA8O, KLHL12, SKP2, TF, CEMIP2, KLF4, ADH1C, CYP39A1, EFHC2, MAST4, TMEM92, LRRCC1, ANXA11, HEY1, KY, MAFK, TRPM6, MAPK10, BBS4, PI3
